Paper: PMC11638879
Gene lists read by software from the paper's tables and supplementary files (Rummagene). Names were converted to human gene symbols, whatever the organism studied; row order is not kept.

Column: mmc2.xlsx-Sheet1-cGAS-binding_proteins
Genes (732): A2M, AAAS, AACS, ABCB10, ABCB7, ABCB8, ABCD1, ABCD3, ABCE1, ABCF1, ABI1, ACAD9, ACADVL, ACBD3, ACLY, ACSF2, ACSF3, ACSL1, ACSL3, ACTBL2, ACTG1, ACTN1, ADGRE5, AGER, AGFG1, AGPS, AHCY, AHCYL1, AIFM1, AJUBA, AKAP8, AKT1, AKT2, ALAS1, ALB, ALDOA, ALK, ALPG, ANAPC7, ANKH, ANXA6, ARAF, ARAP1, ARCN1, ARG1, ARID1A, ARIH1, ARIH2, ASNS, ATAD3A, ATAD3B, ATG16L1, ATG7, ATIC, ATL2, ATL3, ATP1A2, ATP5F1C, ATP6V1A, B4GALT5, BAG4, BSDC1, BSG, BUB3, C4A, C5orf22, CAD, CALCOCO2, CALR, CAMK2G, CAPN2, CAPRIN1, CARM1, CASP8, CAT, CBS, CCDC124, CCDC22, CCDC47, CCDC86, CCDC93, CCT2, CCT3, CCT4, CCT5, CCT6A, CCT7, CCT8, CDAN1, CDC16, CDC23, CDC40, CDC42EP1, CDC45, CDC6, CDC73, CDK16, CDKAL1, CDYL, CFAP61, CGAS, CHAF1B, CHEK2, CKB, CKMT1A, CKMT1B, CLK3, CLPX, CLTC, CLU, CNOT6L, COIL, COLGALT1, CORO1B, CORO1C, CPNE1, CPNE3, CPNE9, CPS1, CPSF6, CPSF7, CRNKL1, CSDE1, CSNK2A2, CTNNBL1, CTPS1, CTPS2, CTTN, CWF19L1, CYP11B2, DARS2, DCAF10, DCD, DCTN4, DDX1, DDX17, DDX19A, DDX21, DDX28, DDX39B, DDX3X, DDX41, DDX5, DDX50, DDX55, DDX56, DEK, DHX15, DHX9, DKC1, DLAT, DLD, DNAJC10, DNAJC11, DNAJC19, DNAJC3, DNAJC7, DNHD1, DPYSL2, DRC10, DSC1, DSG1, DSP, DST, DUS2, DYM, DYNC1LI1, EDC3, EEF1A1, EEF1D, EEF2, EEFSEC, EFEMP1, EFTUD2, EGFR, EHD1, EHD2, EHD4, EIF2A, EIF2AK2, EIF2B4, EIF2S3B, EIF3D, EIF3L, EIF4A1, EIF4A2, ELP3, EML2, ENG, ENO1, EPRS1, ERF, ESCO2, EWSR1, EXOSC6, EXOSC9, FAP, FARSB, FASN, FASTKD2, FASTKD4, FASTKD5, FAT3, FAU, FBLIM1, FBXL18, FEM1B, FERMT2, FHL1, FIP1L1, FKBP10, FKBP4, FKBP9, FLG, FLG2, FMN1, FPGS, FSCN1, FTO, FTSJ3, FUBP1, FUBP3, FUS, FXR1, G3BP1, G3BP2, GALNT2, GAN, GANAB, GAPDH, GATAD2A, GATAD2B, GBA1, GBE1, GDI2, GK, GLB1, GLMN, GLS, GLYR1, GMPS, GNA11, GNE, GNL1, GNL3, GORASP2, GPD2, GPKOW, GPR4, GPS1, GRB10, GRB7, GRN, GRSF1, GRWD1, GSDMA, GSTCD, GSTP1, GTF3C5, GTPBP4, H1-2, H2AC14, H2BC3, H3-5, H4C1, HACL1, HACL2, HADHA, HAL, HAUS3, HDAC1, HDAC2, HDAC6, HERPUD2, HEXB, HIC2, HNRNPA0, HNRNPA1, HNRNPA2B1, HNRNPA3, HNRNPAB, HNRNPC, HNRNPD, HNRNPH1, HNRNPH3, HNRNPK, HNRNPL, HNRNPLL, HNRNPM, HNRNPR, HNRNPU, HNRNPUL1, HNRNPUL2, HSP90AA1, HSP90AB1, HSPA1B, HSPA1L, HSPA2, HSPA5, HSPA6, HSPA8, HSPA9, HSPD1, HSPH1, HTATSF1, HUWE1, IFIT5, IFRD2, IGF2BP1, IGF2BP2, IGF2BP3, IGF2R, IK, ILF3, INTS11, INTS14, IPO5, IRF2BP1, IRF2BP2, IRF3, ITPRIP, IVNS1ABP, JUP, KARS1, KBTBD3, KEAP1, KHDRBS1, KIFC1, KLC1, KLC2, KLHL13, KLHL22, KLHL42, KPNA3, KPNA4, KPNA6, KPNB1, KRI1, KRT1, KRT10, KRT14, KRT16, KRT19, KRT2, KRT5, KRT6C, KRT7, KRT77, KRT78, KRT8, KRT80, KRT9, KRTAP4-6, LACTB, LARP7, LARS1, LCMT2, LCN1, LDHA, LDHB, LGALS3BP, LIN28B, LMNA, LMNB1, LONP1, LOX, LRRC40, LRRC47, LTA4H, LUC7L3, MAGED2, MARS2, MATR3, MAU2, MCAT, MCCC2, MCM3, MCM7, MCMBP, ME1, ME2, MEN1, METAP2, METTL3, MFAP1, MID1, MOV10, MRPL19, MRPL38, MSI1, MSTO1, MTA1, MTA2, MTHFD1, MTMR1, MTMR9, MTPAP, MTREX, MUS81, MYH9, MYL6B, NACC1, NAE1, NAP1L1, NARS1, NBR1, NCLN, NCOA5, NEDD8, NFIC, NFKB2, NKTR, NLRP7, NMD3, NMT1, NONO, NOP2, NOP53, NOP56, NOP58, NPLOC4, NRBP1, NSF, NUCLEOLIN, NUDCD1, NUP62, NUP85, NXF1, ODR4, OLFM1, ORC3, OSGEPL1, OXSR1, P4HA1, P4HA2, P4HB, PA2G4, PABPC1, PABPC1L, PABPC4, PABPN1, PACSIN2, PAK4, PAPSS1, PAPSS2, PAQR5, PARP2, PCBP3, PCCA, PDE12, PDIA5, PDLIM5, PDPK1, PES1, PFKP, PGM1, PGM2, PGM3, PHF23, PHF6, PHGDH, PIGS, PIGT, PIWIL4, PKLR, PKM, PKMYT1, PLD3, PLK1, PLS3, POGLUT2, POLA2, POR, PPAN, PPIL4, PPM1G, PPP2R1A, PPP3CA, PREP, PREPL, PRKAA1, PRKCI, PRMT3, PRMT5, PRORP, PRPF31, PRPS1L1, PRPS2, PRSS3, PRSS56, PSAP, PSMC1, PSMD3, PSPC1, PTBP1, PTCD1, PTCD3, PTPN9, PTPRD, PUF60, PXN, PYROXD1, RABGGTA, RANGAP1, RAPH1, RARS1, RARS2, RASSF4, RBBP4, RBBP5, RBFOX2, RBM12, RBM14, RBM39, RBM42, RBMX, RBMXL1, RDX, RECQL, RELA, REPIN1, RETSAT, RIC8A, RIOK3, RMDN3, RNGTT, RNMT, RNPEP, RO60, RPA1, RPL10, RPL10L, RPL14, RPL17, RPL18A, RPL19, RPL23, RPL23A, RPL24, RPL26, RPL27A, RPL29, RPL3, RPL32, RPL34, RPL35, RPL35A, RPL38, RPL4, RPL6, RPL8, RPN1, RPN2, RPS12, RPS16, RPS2, RPS23, RPS24, RPS3, RPS6, RPS8, RPS9, RRM1, RRP8, RSL1D1, RTCB, S100A7, SACM1L, SAFB, SAMD1, SAMHD1, SBNO2, SBSN, SCFD1, SCFD2, SDHA, SELENOO, SF1, SF3A3, SFPQ, SHOC2, SHROOM3, SIM1, SLC1A3, SLC1A5, SLC25A12, SLC25A13, SLC25A5, SLC27A2, SLC27A4, SLC39A5, SLC3A2, SLC4A9, SLITRK6, SMAD3, SMAD4, SMARCA2, SMARCA4, SMARCA5, SMARCD1, SMARCD2, SMG9, SNRNP70, SNRPA1, SNRPD1, SNRPE, SNTB2, SNU13, SNW1, SNX27, SQSTM1, SRP14, SRP68, SRP9, SRPK1, SRPRA, SRRT, SRSF3, SRSF8, SS18, ST13, STAM, STAU2, STIP1, STK3, STK39, STK4, STXBP1, STXBP2, STXBP3, SULF1, SWAP70, SYNCRIP, TAB1, TAF15, TANC1, TARS1, TARS3, TAX1BP1, TBC1D10C, TBCE, TBL1XR1, TBL1Y, TCP1, TFCP2, TFG, TFRC, TGFBI, TGM3, THUMPD3, TKT, TMX3, TNFAIP2, TNXB, TOE1, TOMM20, TOMM70, TOR1AIP1, TOR1AIP2, TPI1, TRA2B, TRAF2, TRAF6, TRAP1, TRIM16, TRIM25, TRIM26, TRIM29, TRIP4, TRMT6, TSLIG3A, TSLP, TSPAN10, TSPYL1, TTC39C, TTN, TUBA1C, TUBA4A, TUBB4A, TUBB8, TWNK, TXN, TXNRD1, TYSND1, U2AF1, U2AF2, UAP1, UBA1, UBASH3B, UBC, UCKL1, UGDH, ULK1, UPF1, UPF3B, USP14, USP22, USP34, USP39, UTP18, UTP4, UTP6, VIM, VPS33A, VPS33B, VPS45, WBP11, WDR1, WDR26, WDR46, XRCC5, XRCC6, YARS1, YBX3, YES1, YME1L1, YTHDF1, YTHDF2, YTHDF3, YWHAE, YWHAQ, YY2, ZBED8, ZC3H15, ZC3HC1, ZGPAT, ZNF195, ZNF207, ZNF326, ZNF384, ZNF622, ZPR1

Column: mmc2.xlsx-Sheet1-m6A-binding_proteins
Genes (82): ACACB, ACIN1, BTF3, CAPRIN1, CCAR2, CPSF6, CPSF7, CSDE1, CTCF, DDX21, DHX9, EIF4A1, FMR1, FUBP3, GTF2I, HBA1, HBB, HDLBP, HEXIM1, HNRNPA2B1, HNRNPAB, HNRNPC, HNRNPH3, HNRNPU, HNRNPUL1, IGF2BP1, IGF2BP2, IGF2BP3, ILF2, ILF3, IQGAP1, LARP7, LRPPRC, LUC7L3, MATR3, NONO, NSUN2, NUDT21, PABPC1, PDAP1, PDIA3, POLR1G, PSMA6, PUF60, RAN, RBM24, RCC2, RPL22, RPL23A, RPL30, RPL6, RPS17, RPS3A, RPS4X, RPS7, SAMHD1, SF1, SF3B2, SF3B4, SND1, SNRNP70, SNRPB, SNRPD2, SNRPD3, SRRM1, SRRT, SRSF1, SRSF10, SRSF4, SRSF5, SRSF6, SRSF7, SRSF9, STIP1, YBX1, YBX3, YTHDC1, YTHDF1, YTHDF2, YTHDF3, ZC3H4, ZRANB2

Column: mmc2.xlsx-Sheet1-Stress_granuleproteins
Genes (682): ABCF1, ABRACL, ACAP1, ACBD5, ACTBL2, ACTR1A, ACTR1B, ADAR, ADD1, ADISSP, AGO1, AGO2, AHSA1, AKAP13, AKAP9, ALDH18A1, ALG13, ANG, ANKHD1, ANKRD17, ANP32E, ANXA1, ANXA11, ANXA6, ANXA7, APEX1, APOBEC3C, APOBEC3G, AQR, ARMC6, ARPC1B, ASCC1, ASCC3, ATAD2, ATAD3A, ATG3, ATP5F1A, ATP6V1G1, ATXN2, ATXN2L, BAG3, BANF1, BCCIP, BCLAF1, BICC1, BOLL, BRAT1, BRF1, BTG3, C2CD3, C9orf72, CALML5, CALR, CAP1, CAPRIN1, CAPZA2, CARHSP1, CASC3, CBFB, CBX1, CCAR1, CCDC124, CCDC85C, CCDC9B, CCT3, CCT6A, CDC37, CDC5L, CDC73, CDK1, CDK2, CDV3, CELF1, CELF2, CELF3, CENPB, CEP78, CEP85, CERKL, CFL1, CHCHD3, CHORDC1, CIP2A, CIRBP, CIT, CLIC4, CLNS1A, CLPP, CNBP, CNN3, CNOT1, CNOT10, CNOT11, CNOT12, CNOT2, CNOT3, CNOT4, CNOT6, CNOT6L, CNOT7, CNOT8, CNOT9, CORO1B, CPB2, CPEB1, CPEB4, CPSF3, CPSF6, CPSF7, CPVL, CRKL, CROCC, CRYAB, CSDE1, CSE1L, CSNK2A1, CSTB, CSTF1, CTNNA2, CTNND1, CTTNBP2NL, CWC22, DAZAP1, DAZAP2, DAZL, DCD, DCP1A, DCP1B, DCP2, DCTN1, DDX1, DDX19A, DDX21, DDX3X, DDX3Y, DDX47, DDX50, DDX6, DERA, DHX30, DHX33, DHX36, DHX57, DHX58, DIS3L2, DISC1, DKC1, DNAI1, DNAJA1, DNAJC8, DPYSL2, DPYSL3, DROSHA, DSP, DST, DSTN, DTX3L, DUSP12, DYNC1H1, DYNLL1, DYNLL2, DYRK3, DZIP1, DZIP3, EDC3, EDC4, EIF1, EIF2A, EIF2AK2, EIF2S1, EIF2S2, EIF3A, EIF3B, EIF3C, EIF3D, EIF3E, EIF3F, EIF3G, EIF3H, EIF3I, EIF3J, EIF3K, EIF3L, EIF3M, EIF4A1, EIF4A2, EIF4A3, EIF4B, EIF4E, EIF4E2, EIF4E3, EIF4ENIF1, EIF4G1, EIF4G2, EIF4G3, EIF4H, EIF5A, ELAVL1, ELAVL2, ELAVL3, ELAVL4, ENDOV, ENTPD1, EPPK1, ETF1, EWSR1, FABP5, FAM120A, FAM120C, FAM168B, FASTK, FBL, FBRSL1, FHL1, FLNB, FMR1, FNDC3B, FSCN1, FTSJ3, FUBP1, FUBP3, FUS, FXR1, FXR2, FYRD1, G3BP1, G3BP2, GABARAPL2, GAR1, GCA, GEMIN5, GFPT1, GIGYF1, GIGYF2, GLE1, GLO1, GLRX3, GNB2, GOLGA2, GRB2, GRB7, GRSF1, GSPT1, H1-0, H1-10, H2AZ2, HABP4, HDAC6, HDLBP, HELZ, HELZ2, HMGA1, HMGB3, HMGN1, HNRNPA1, HNRNPA2B1, HNRNPA3, HNRNPAB, HNRNPD, HNRNPDL, HNRNPF, HNRNPH1, HNRNPH2, HNRNPH3, HNRNPK, HNRNPUL1, HSBP1, HSP90AA1, HSPA4, HSPA9, HSPB1, HSPB8, HSPBP1, HSPD1, HTT, IBTK, IFIH1, IGF2BP1, IGF2BP2, IGF2BP3, IK, ILF3, IPO7, IPPK, ITGB1, JMJD6, KANK2, KEAP1, KHDRBS1, KHDRBS3, KHSRP, KIAA0232, KIF13B, KIF1B, KIF23, KIF2A, KLC1, KPNA1, KPNA2, KPNA3, KPNA6, KPNB1, LANCL1, LARP1, LARP1B, LARP4, LARP4B, LASP1, LBR, LEMD3, LIG3, LIN28A, LIN28B, LMNA, LPP, LSM1, LSM12, LSM14A, LSM14B, LSM3, LUC7L, LUZP1, MACF1, MAEL, MAGEA4, MAGED1, MAGED2, MAGOHB, MAP1LC3A, MAP4, MAP4K4, MAPK1IP1L, MAPK8, MAPRE1, MAPRE2, MARF1, MBNL1, MBNL2, MCM4, MCM5, MCM7, MCRIP1, MCRIP2, METAP1, METAP2, MEX3A, MEX3B, MEX3C, MEX3D, MFAP1, MKI67, MKRN2, MOV10, MSH6, MSI1, MSI2, MTCL3, MTHFD1, MTHFSD, MTOR, MYO6, NCOA3, NDEL1, NELFE, NEXN, NKRF, NOLC1, NONO, NOP58, NOSIP, NOVA2, NRG2, NSUN2, NTMT1, NUDC, NUFIP1, NUFIP2, NUP153, NUP205, NUP210, NUP214, NUP42, NUP50, NUP58, NUP85, NUP88, NUP98, NXF1, OAS1, OAS2, OASL, OBI1, OGFOD1, OGG1, OSBPL9, OTUD4, P4HB, PABPC1, PABPC4, PAK4, PALLD, PARG, PARK7, PARN, PARP12, PARP14, PARP15, PATL1, PAWR, PCBP1, PCBP2, PCNA, PDAP1, PDCD4, PDCD6IP, PDIA3, PDLIM1, PDLIM4, PDLIM5, PDS5B, PEF1, PEG10, PELO, PEPD, PEX11B, PFDN4, PFN1, PFN2, PGAM5, PGP, PHB2, PHLDB2, PKP1, PKP2, PKP3, PNPT1, POLR2B, POM121, POP7, PPME1, PPP1R10, PPP1R18, PPP1R8, PPP2R1A, PPP2R1B, PQBP1, PRDX1, PRDX6, PRKAA2, PRKCA, PRKRA, PRMT1, PRMT5, PRRC2A, PRRC2B, PRRC2C, PSMD2, PSPC1, PTBP1, PTBP3, PTGES3, PTK2, PUM1, PUM2, PURA, PURB, PWP1, PXDNL, PYCR1, QKI, R3HDM1, R3HDM2, RAB1A, RACGAP1, RACK1, RAD21, RAE1, RAN, RANBP1, RANBP2, RBBP4, RBFOX1, RBFOX2, RBFOX3, RBM12B, RBM15, RBM17, RBM25, RBM26, RBM3, RBM38, RBM4, RBM42, RBM45, RBM47, RBM4B, RBMS1, RBMS2, RBMX, RBPMS, RC3H1, RC3H2, RCC1, RCC2, RECQL, RFC3, RFC4, RGPD3, RHOA, RIGI, RNASEL, RNF214, RNF25, RNH1, RO60, ROCK1, RPS11, RPS19, RPS24, RPS3, RPS6, RPS6KA3, RPS6KB1, RPS6KB2, RPTOR, RSL1D1, RTCB, RTRAF, S100A7A, S100A9, SAFB2, SAMD4A, SAMD4B, SCAPER, SEC24C, SECISBP2, SERBP1, SERPINE1, SF1, SFN, SFPQ, SIPA1L1, SIRT6, SLBP, SMAP2, SMARCA1, SMC4, SMG1, SMG6, SMG7, SMN1, SMU1, SMYD5, SND1, SNRPF, SNTB2, SORBS1, SORBS3, SOX3, SPAG5, SPATS2, SPATS2L, SPECC1L, SQSTM1, SRI, SRP68, SRP9, SRRT, SRSF1, SRSF3, SRSF4, SRSF5, SRSF7, SRSF9, SS18L1, ST7, STAT1, STAU1, STAU2, STIP1, STRAP, SUGP2, SUGT1, SUN1, SYCP3, SYK, SYNCRIP, TAF15, TAGLN3, TARDBP, TCEA1, TCP1, TDRD3, TDRD7, TERT, THOC2, THRAP3, TIA1, TIAL1, TMEM131, TMOD3, TNKS, TNPO1, TNPO2, TNRC6A, TNRC6B, TNRC6C, TOMM34, TOP3B, TPM1, TPM2, TPR, TRA2B, TRAF2, TRDMT1, TRIM21, TRIM25, TRIM56, TRIM71, TRIP6, TSLIG3A, TTC17, TUBA1C, TUBA3C, TUBA4A, TUBB3, TUBB8, TUFM, TUT4, TXN, TXNDC17, U2AF1, UBA1, UBAP2, UBAP2L, UBB, UBL5, UBQLN2, ULK1, ULK2, UPF1, UPF2, UPF3B, USP10, USP11, USP13, USP5, USP9X, UTP18, VASP, VBP1, VCP, WBP2, WDR47, WDR62, XPO1, XRN1, XRN2, YARS1, YBX1, YBX3, YES1, YLPM1, YTHDF1, YTHDF2, YTHDF3, YWHAB, YWHAH, YWHAQ, ZBP1, ZC3H11A, ZC3H14, ZC3H7A, ZC3H7B, ZC3HAV1, ZCCHC14, ZCCHC2, ZCCHC3, ZFAND1, ZFP36, ZNF598, ZNF638
